Paper: PMC10294586
Gene lists read by software from the paper's tables and supplementary files (Rummagene). Names were converted to human gene symbols, whatever the organism studied; row order is not kept.

Column: Datasheet1.pdf-0-Nearest_Gene
Genes (8): NAT2, HFE, ABO, TFR2, FADS2, BMAL1, TFRC, TF
